Paper: PMC5899082
Gene lists read by software from the paper's tables and supplementary files (Rummagene). Names were converted to human gene symbols, whatever the organism studied; row order is not kept.

Column: 41598_2018_Article_24448.nxml--Target
Caption: Real-Time PCR; Life Technologies, Poland. HCoV-NL63 cDNA was amplified in a reaction mixture containing **1**  Primers and probes used for a RT-qPCRHCoV-NL63AntisenseProbeA3AA3BA3CA3DA3FA3GA3HTBP
Genes (7): APOBEC3B, APOBEC3C, APOBEC3D, APOBEC3F, APOBEC3G, APOBEC3H, TBP
